Paper: PMC2941139
Source: Rummagene, which extracts columns of genes from supplementary tables. Genes are given as human symbols even where the study used another organism, and not in the table's order.

Column: vetres-41-76.nxml--Molecule
Caption: Primers and PCR conditions used in this studyCCR7CCR4CXCR3CX3CR1CCR2CCR5CXCR4CCR1CCR6CCL2CCL2-GFPCCL2-V5GAPDHB-Actin
Genes (10): CCL2, CCR1, CCR2, CCR4, CCR5, CCR6, CCR7, CXCR3, CXCR4, GAPDH
